Source: Rummagene, which extracts columns of genes from supplementary tables. Genes are given as human symbols even where the study used another organism, and not in the table's order.

Genes (10): F7 F10 F11 F5 F9 F3 F12 F2 ATP5PF F8
Column: JYPharm-2-229.nxml--Formulation_codes
Caption: equations. The release rate kinetic data for the selected formulations can be seen in **Table 3**  T50%, r2 and n values for selected formulations*F3F4F5F7F8F9F11F12F13

Genes (7): F7 F12 F5 F9 F3 F8 F11
Column: JYPharm-2-229.nxml--Formulation_code
Caption: equations. The release rate kinetic data for the selected formulations can be seen in **Table 3**  T50%, r2 and n values for selected formulations*F3F4F5F7F8F9F11F12F13

Paper: PMC2964766
